Paper: PMC11995645
Source: Rummagene, which extracts columns of genes from supplementary tables. Genes are given as human symbols even where the study used another organism, and not in the table's order.

Column: 12916_2025_4024_MOESM1_ESM.docx-4-Abbreviation
Genes (9): CCL3, CCL4, LEP, PRDM16, SHOX2, TBX1, TMEM26, TNFRSF9, UCP1
